Gene lists read by software from the paper's tables and supplementary files (Rummagene). Names were converted to human gene symbols, whatever the organism studied; row order is not kept.

Genes (819): A2M, ABCA1, ABCA9, ABCC3, ABHD16A, ACAA2, ACADSB, ACKR3, ACOD1, ACP5, ACSL5, ACTN4, ADA, ADA2, ADAM19, ADAM8, ADAP2, ADH4, ADM, AGFG1, AKAP13, ALAS1, ALDH2, ALDOA, ALOX15B, ALOX5, ALOX5AP, ALPK1, ANGPTL4, ANKRD33B, ANPEP, ANXA11, ANXA5, ANXA6, AP1S2, APBB3, APOC1, APOE, APOL6, ARAP2, ARGFX, ARHGAP30, ARL4C, ARL6IP5, ARLN, ARRDC3, ASAH1, ASB4, ASTN2, ATN1, ATP13A3, ATP1B1, ATP2B1, ATP5ME, ATP6AP1, ATP6V0A1, ATP6V0D1, ATP6V1D, ATXN1, B4GALT5, BAG3, BASP1, BAZ2B, BCAP31, BCAT1, BCL2, BCL2A1, BCL2L1, BCL2L13, BIRC3, BLTP3A, BLVRA, BNIP3, BNIP3L, BPNT2, BRD4, BTG1, C1QA, C1QB, C1QC, C1orf122, C1orf162, C1orf54, C2orf68, C5AR1, CA12, CACYBP, CALCRL, CAPG, CAPN15, CBR1, CCDC148, CCL2, CCL20, CCL22, CCL3, CCL4, CCL5, CCL7, CCL8, CCND1, CCNT2, CCR7, CCRL2, CD101, CD14, CD163, CD164, CD200, CD276, CD2BP2, CD300E, CD36, CD4, CD40, CD48, CD5, CD52, CD63, CD74, CD83, CD84, CD93, CDCP1, CDK2AP2, CDKN1A, CDYL, CELF2, CES1, CFB, CFLAR, CHCHD10, CHI3L1, CHIT1, CHST15, CIAO1, CKB, CKLF, CLASP2, CLEC12A, CLEC2B, CLEC5A, CLEC7A, CLIC2, CLIC4, CLK2, CLN8, CMPK2, CNOT10, CNOT7, COX14, COX5B, COXFA4, COXFA4L3, CPM, CPSF7, CPVL, CRABP2, CRIP1, CRTAP, CSF1, CST3, CST7, CSTB, CTSC, CTSH, CTSL, CTSS, CXCL1, CXCL10, CXCL11, CXCL13, CXCL16, CXCL2, CXCL3, CXCL5, CXCL6, CXCL8, CXCL9, CXCR4, CYP1B1, CYP27A1, CYRIA, CYTIP, DAB2, DAD1, DAPP1, DBI, DCAF11, DCTN1, DCXR, DDHD1, DDIT4, DDX21, DDX3Y, DDX5, DDX60, DHRS7, DNAAF1, DNAJA4, DNAJB1, DNMT1, DOK3, DPP9, DRAM1, DSG2, DUSP1, DUSP4, DUSP5, DUSP6, DYNLL1, DZIP3, EAF1, EBI3, EEF1A1, EGLN3, EGR1, EGR2, EIF1, EIF1AX, EIF2AK1, EIF2AK2, EIF3A, EIF3B, EIF3J, EIF4EBP2, ELL2, ENDOD1, ENG, ENO1, ENO2, ENTPD1, EPB41L3, EPSTI1, EREG, ERGIC3, ERO1A, ETF1, ETS2, ETV6, ETV7, EVI2A, EVI2B, EXT1, F5, FABP4, FABP5, FAM111B, FAM13A, FAM162A, FAM89B, FBP1, FBXW2, FCGR3A, FCGRT, FCN1, FDX1, FGFR1, FGFRL1, FGL2, FKBP2, FKBP3, FKBP4, FLNB, FLT1, FMNL1, FMNL3, FN1, FNBP1, FNBP4, FNIP2, FOS, FOSB, FOXL2NB, FOXN3, FOXP1, FPR3, FSCN1, FTH1, FTL, FUCA1, FXYD6, FYB1, G6PD, GADD45A, GALNT6, GAPDH, GAPT, GBE1, GBP1, GBP2, GBP4, GBP5, GCH1, GCLM, GCSAM, GFUS, GIGYF1, GLS, GLUL, GM2A, GNPAT, GOPC, GPAT4, GPC4, GPCPD1, GPI, GPLD1, GPNMB, GPR108, GPR183, GPX1, GRN, GRSF1, GSK3A, GSK3B, GSN, GSTP1, GUK1, GUSB, H2BC12, HADHA, HAUS6, HBEGF, HCLS1, HCST, HDGF, HELZ2, HERC5, HERC6, HIF1A, HILPDA, HINT1, HIPK2, HIPK3, HIVEP1, HIVEP2, HK2, HK3, HLA-C, HLA-DMA, HLA-DOB, HLA-DPA1, HLA-DPB1, HLA-DQA1, HLA-DQB1, HLA-DRA, HLA-DRB1, HLA-DRB5, HMG20B, HMGA1, HMOX1, HNRNPUL1, HPCAL1, HPSE, HS3ST1, HSD17B12, HSP90AA1, HSP90AB1, HSPA1A, HSPA1B, HSPA6, HSPB1, HSPH1, HTRA1, HTRA4, HUS1, HYDIN, ID2, IDO1, IDO2, IDS, IER2, IER3, IFI44L, IFIH1, IFIT1, IFIT2, IFIT3, IFITM1, IFITM2, IFITM3, IFNAR2, IGSF6, IL10RA, IL10RB, IL12B, IL13RA1, IL15RA, IL1A, IL1B, IL23A, IL27, IL2RG, IL6, IL7R, INHBA, INSM1, IRAK2, IRF4, IRF8, ISG15, ISG20, ITGAL, ITGB1, ITGB2, ITGB7, ITM2C, IVNS1ABP, JAK2, JAK3, JAKMIP2, JARID2, JOSD2, JPT1, JUND, KAT6A, KCNAB2, KDM2B, KDSR, KIF13A, KLHDC10, KLHDC3, KLHL28, LACC1, LAD1, LAMB3, LAMP1, LAMP3, LDHA, LGALS3, LGALS8, LIF, LILRB4, LIMS1, LIPA, LITAF, LMNA, LPCAT2, LPL, LPXN, LRPAP1, LSP1, LTA4H, LUC7L3, LY86, LYST, LYZ, MAB21L3, MAFB, MALT1, MAP3K1, MAP3K20, MAP4, MAP4K4, MAPK13, MAPK6, MARCKSL1, MARCO, MBD2, MCEMP1, MCFD2, MCL1, MCM5, METRNL, MFN1, MFSD12, MIDN, MMP19, MMP7, MMP9, MOB3A, MPHOSPH8, MRPL14, MRPL24, MS4A14, MS4A4A, MS4A7, MSMO1, MSR1, MT-ND6, MT1F, MT1G, MT1H, MT1X, MT2A, MTF1, MX1, MX2, MXI1, MYL12A, MYO1E, MYO1F, MYO9B, NAA25, NAMPT, NCBP3, NCCRP1, NCF2, NCOA4, NDRG1, NEMP1, NF1, NFE2L1, NFIC, NFKB1, NFKBIA, NFX1, NFXL1, NGLY1, NIBAN1, NIBAN2, NICOL1, NIN, NISCH, NKAIN3, NLRP3, NOP56, NR1H3, NT5E, NUB1, NUDT9, NUPR1, NXNL2, OAS1, OAS2, OAS3, OASL, ODF2L, OLR1, OPTN, ORAI2, ORC4, P4HA1, PABPC1, PABPC4, PARP14, PARP9, PDCD6IP, PDIA6, PDK1, PDK4, PDLIM7, PDPN, PEBP1, PECAM1, PELI1, PFDN5, PFKFB4, PGK1, PHB2, PHLDA1, PID1, PIK3CB, PILRA, PITPNA, PKD2, PLA2G7, PLAC8, PLAUR, PLD3, PLEC, PLEK, PLEKHA5, PLIN2, PLXDC2, PMAIP1, PML, PMPCB, PNP, POGLUT1, POLR2K, POTEM, POU2F2, PPA1, PPBP, PPIF, PPM1A, PPP1R15A, PPP2R3C, PPT1, PQBP1, PRKDC, PRPF38B, PSAT1, PSD3, PSMA5, PTGES, PTGS2, PTPA, PTPN18, PTPRE, PTTG1IP, PTX3, PURA, RAB11FIP4, RAB12, RAB3IP, RAB9A, RABGAP1L, RAC2, RALA, RASSF4, RBM10, RBM25, RBPJ, RCBTB2, RDX, RELA, RFLNB, RFTN1, RFX5, RGL1, RGS1, RGS16, RGS2, RHBDD2, RHOC, RIGI, RIN2, RIT1, RNASE1, RNASET2, RNF138, RNF167, RNF19A, RNF19B, RNMT, RPL13A, RPS15A, RPS27, RPS6KA2, RRBP1, RSAD2, RSF1, RUBCN, RUBCNL, RYBP, S100A10, S100A8, S100A9, SAA2, SAMD9, SAMD9L, SAMSN1, SAP30, SAT1, SCD5, SCIN, SDC4, SEC11A, SEC14L1, SEC24C, SEC61B, SEC61G, SELENON, SELENOW, SEMA4D, SEMA6B, SERPINA1, SERPINB2, SERPINB9, SERPINE1, SESN2, SET, SH3KBP1, SHKBP1, SIGLEC1, SIGLEC14, SINHCAF, SKI, SLAMF7, SLAMF9, SLC11A1, SLC16A3, SLC25A1, SLC25A37, SLC2A3, SLC2A6, SLC38A6, SLC39A8, SLC49A3, SLC4A2, SLC4A7, SLC6A20, SLC7A11, SLC8A1, SMAP2, SMG1, SNX10, SOD2, SORL1, SORT1, SP1, SP100, SP110, SPARC, SPI1, SPP1, SPSB1, SQSTM1, SREK1IP1, SRGN, SRXN1, ST3GAL1, STARD7, STK24, STK4, SULF2, SUMO3, SUPT6H, SYK, SYNGR2, TAF1D, TASOR, TBC1D13, TBC1D4, TCEA1, TCOF1, TDP2, TGFBI, TGM2, THBD, THBS1, TIGAR, TIMP1, TIMP3, TKTL1, TLR2, TM4SF19, TMCC3, TMEM123, TMEM138, TMEM158, TMEM167A, TMEM176A, TMEM176B, TMEM212, TMSB4X, TNF, TNFAIP2, TNFAIP6, TNFRSF1B, TNFRSF9, TNFSF10, TNFSF13B, TNFSF14, TNFSF8, TNIP3, TNNT2, TNS1, TPI1, TPT1, TRAF1, TREM1, TREM2, TRIP10, TRIR, TRPS1, TRPV2, TSC2, TSPAN33, TSPYL2, TXN, TXNIP, TXNRD1, UBAP2L, UBC, UBD, UBE2L6, UBE2R2, UBE3C, UBR4, UBXN2B, UCP2, UGGT1, USP33, USP8, UTS2B, VASH1, VAT1, VCAN, VDR, VEGFA, VHL, VMO1, VMP1, VOPP1, VPS13B, VPS35, VPS37B, VSIG4, WARS1, WAS, WDFY3, WSB1, XAF1, XRCC2, YME1L1, YPEL3, YPEL5, ZC3HAV1, ZER1, ZFAND5, ZFP36L1, ZFP36L2, ZFYVE16, ZNF292, ZNF37A, ZNF385A, ZNF395, ZNF471, ZNF480, ZNF667, ZNF829, ZNFX1, ZSWIM4, ZXDC, ZYX
Column: jci-132-147719-s011.xlsx-S2A_Cluster_markers_in_vitro-Unnamed_6
Caption: Supplemental table 2

Genes (716): A2M, ABCE1, ABHD17A, ABI3, ABL2, ACADVL, ACE, ACSL1, ACSL5, ACTB, ACTG1, ACTN1, ACTN4, ADAM17, ADAP2, ADORA2A, ADORA3, ADRM1, AGPAT1, AGRN, AK4, AKNA, AKR1C1, AKT2, ALDOA, ALOX5AP, AMPD3, ANKRD10, ANKRD12, ANPEP, ANXA2, ANXA5, AP2M1, AP2S1, AP5B1, APOBR, APOE, AQP9, ARF1, ARF3, ARF6, ARFGAP3, ARHGAP22, ARHGDIA, ARHGDIB, ARHGEF2, ARL4C, ARPC4, ARPC5, ARRDC4, ASAH1, ASAP1, ASPH, ATF5, ATN1, ATP13A3, ATP1B3, ATP2A2, ATP2B1, ATP5MF, ATP6V0C, ATXN7L3, AZIN1, B2M, B4GALT5, BANF1, BASP1, BCAP31, BCAT1, BCL2A1, BCL2L1, BCL2L11, BCL3, BHLHE40, BID, BIRC3, BRWD3, BSG, BTG1, BTG2, BTG3, BZW1, C1QA, C1QB, C1S, C1orf122, C1orf162, C1orf21, C3, C5AR1, CADM1, CALM1, CALM2, CALR, CALU, CAMK1, CAPG, CAPN1, CAPNS1, CCL18, CCL2, CCL20, CCL22, CCL3, CCL4, CCL5, CCL8, CD109, CD14, CD151, CD163, CD276, CD36, CD37, CD4, CD40, CD44, CD48, CD52, CD63, CD68, CD74, CD82, CD83, CD84, CDC37, CDC42EP3, CDKN1A, CDKN1C, CEBPB, CEBPD, CFLAR, CHIT1, CHMP1A, CHST7, CKB, CLCF1, CLEC2D, CLEC5A, CLIC4, CLPTM1, CMTM3, COPE, COPG1, CORO1A, CORO1B, COTL1, COX8A, COXFA4L3, CPSF7, CRTC2, CSF1R, CST3, CSTB, CTNNB1, CTSB, CTSD, CTSK, CTSL, CXCL1, CXCL2, CXCL3, CXCL5, CXCL8, CYBA, CYBB, CYP1B1, CYP27A1, DCTN1, DCTN5, DENND5A, DNAJC3, DOK2, DOT1L, DPP9, DRAP1, DUSP2, DUSP4, DUSP5, DVL3, EBI3, ECM1, EEF1A1, EGR2, EHD1, EIF1, EIF3K, EIF3M, EIF4E, EIF5A, EIF5B, ELOVL7, EMP1, EMP3, ENG, ENO1, ENSA, EPB41L2, EPHB2, EREG, ETFB, ETS2, EVI2B, FABP4, FABP5, FASN, FASTK, FCGR3A, FCN1, FERMT3, FGR, FKBP1A, FKBP8, FLNA, FMNL1, FMNL3, FN1, FNBP1, FNDC3B, FNIP2, FOS, FOXP1, FPGS, FPR3, FSCN1, FTH1, FTL, FUCA1, FXYD5, FYB1, G0S2, G6PD, GADD45GIP1, GAL, GALNT7, GAS7, GATAD2B, GBP1, GBP2, GCH1, GCHFR, GDE1, GDI1, GET3, GGNBP2, GIPC3, GIT1, GLS, GLUD1, GLUL, GNAI2, GOT2, GPC3, GPI, GPR132, GPR65, GPR68, GPS1, GPSM3, GPX1, GPX4, GRAMD1A, GRIPAP1, GSAP, GSTO1, GTF3C6, GTPBP1, HBA1, HBA2, HBB, HCK, HDGF, HELZ2, HEXB, HIVEP3, HK1, HLA-A, HLA-B, HLA-C, HLA-DQB1, HLA-DRB5, HLA-E, HLA-F, HM13, HMG20B, HMGA1, HMOX1, HPCAL1, HS3ST1, HSPB1, HTRA1, HYOU1, ICAM1, ICOSLG, IDH1, IDH2, IER2, IER3, IER5, IFI30, IFI35, IFI6, IFIT3, IFNAR2, IGSF6, IGSF8, IL1A, IL1B, IL1RN, IL2RG, IL4I1, IL6, IL6R, IL7R, INHBA, INSIG1, IRAK2, IRF1, IRF7, ISG15, ITGA5, ITGAL, ITGAX, ITGB1, ITGB1BP1, ITGB7, JAK1, JARID2, KANK1, KARS1, KCNE3, KCNN4, KDM6B, KIF1C, KIF5B, KLHL6, KPNA4, KYNU, LAMC2, LAMP1, LAMP3, LAPTM5, LCP2, LEPR, LGALS1, LGALS3, LGALS9, LILRB4, LMF2, LMNA, LPXN, LRCH1, LRP1, LSP1, LTA4H, LY6E, LYN, LYZ, MAFB, MAFF, MAFG, MAMLD1, MAN2B1, MAP2K3, MAP3K11, MAP3K2, MAP3K20, MAP4K4, MAPK6, MAPRE1, MARCKS, MARCO, MATK, MAVS, MCL1, MED15, MEF2C, MERTK, MET, MFSD2A, MGAT4A, MGLL, MITF, MLLT6, MMP14, MMP19, MMP2, MMP9, MNDA, MPP1, MSANTD3, MSC, MSN, MSR1, MT-ATP8, MT-CO1, MT-CO3, MT-CYB, MT-ND1, MT-ND2, MT-ND3, MT-ND4, MT-ND4L, MT-ND5, MTF1, MTRF1L, MX2, MXD1, MYL9, MYO10, NACC1, NAMPT, NAPA, NCF4, NCKAP1L, NECTIN2, NFE2L2, NFKB1, NFKB2, NFKBIA, NFKBIZ, NFXL1, NIBAN1, NINJ1, NISCH, NLRC5, NLRP3, NPC2, NR3C1, NRBP1, NRIP3, NT5DC2, NT5E, NUMB, NXF1, OAS3, OGDH, OLFML2B, OLR1, OS9, P4HB, PA2G4, PDE4B, PDGFB, PDK4, PDXK, PEDS1, PET100, PFKFB3, PHC2, PID1, PIM3, PKM, PLAUR, PLBD2, PLD3, PLEK, PLIN3, PLTP, PMF1, PML, PNPLA2, POGLUT1, POLR2E, POU2F2, PPDPF, PPIB, PPIF, PPP1R11, PPP1R12C, PPP1R14B, PPP1R15A, PPP1R15B, PREX1, PRKAG2, PRKCSH, PRRC2A, PSAP, PSD3, PSENEN, PSMA6, PSMA7, PSMB6, PSMD1, PSME3, PTGER2, PTGS2, PTMS, PTPN12, PTPRA, PTPRE, PTPRJ, QPCT, RAB11B, RAB12, RAC2, RALY, RAP1B, RAPGEF1, RAPGEF2, RASA4, RCBTB2, RCC2, RENBP, RGCC, RGS16, RHOC, RHOG, RHOQ, RHOU, RILPL2, RIPK2, RNASE1, RNASE6, RNF13, RNF135, RNF144B, RNF19A, RNF19B, RPL10, RPL13, RPL15, RPL17, RPL19, RPL23, RPL26, RPL27A, RPL28, RPL29, RPL34, RPL37A, RPL38, RPL39, RPL41, RPL8, RPL9, RPLP2, RPS10, RPS11, RPS12, RPS13, RPS15, RPS16, RPS2, RPS24, RPS28, RPS29, RPS3, RPS3A, RPS4X, RPS5, RPS6, RPS6KA3, RPS8, RRAGD, RSAD2, RTN1, RUNX1, RUNX3, RUSC1, RYBP, S100A11, S100A6, S100A9, SAMHD1, SASH3, SAT1, SBF1, SCAF1, SCG5, SDC4, SEC61A1, SELENON, SEMA4A, SEMA6B, SERF2, SERPINB2, SERPINB9, SF1, SF3B4, SH3BGRL3, SHKBP1, SIGLEC1, SINHCAF, SIRPA, SLAMF7, SLC16A12, SLC16A6, SLC1A3, SLC25A1, SLC25A37, SLC26A11, SLC2A3, SLC2A6, SLC30A7, SLC37A2, SLC39A8, SLC3A2, SLC43A3, SLC4A7, SLC50A1, SLC75A1, SLC7A11, SLC7A8, SMIM3, SMOX, SMS, SNN, SNX9, SOD2, SORL1, SOWAHC, SPHK1, SPI1, SPSB1, SPTAN1, SQOR, SQSTM1, SRC, SRGN, SRXN1, ST3GAL1, ST8SIA4, STAB1, STAT5A, STK10, STK26, STRN4, STX10, STX5, STXBP2, TAPBP, TBC1D17, TCF25, TCF4, TCF7L2, TFRC, TGFB1, TGFBI, TICAM1, TIMP1, TJP2, TLE5, TLN1, TLR2, TMEM158, TMEM170B, TMEM176A, TMEM176B, TMEM214, TNFAIP2, TNFAIP3, TNFAIP6, TNFAIP8, TNFRSF11A, TNFRSF1B, TNFRSF9, TNFSF10, TNFSF14, TNIP1, TNIP3, TOMM5, TPM4, TPST1, TPT1, TRAF1, TRAPPC1, TREM1, TRIM25, TRIM56, TRIP10, TSC22D4, TSPAN33, TUBA1B, TUBA1C, TUBB3, TUBB6, TXN, TXNRD1, TYMP, TYROBP, UBA52, UBAC2, UBALD2, UBB, UBC, UBE2M, UBL5, UBLCP1, UPP1, USP12, UXS1, VAMP8, VCAN, VIM, VSIG4, VSIR, WARS1, WAS, WASHC3, WDR1, WIPF1, WTAP, YBX1, YIF1B, YIPF3, YPEL3, YWHAE, ZBTB7A, ZC3H12A, ZC3H3, ZFP36L1, ZNF385A, ZNF395, ZNF503, ZNF710
Column: jci-132-147719-s011.xlsx-S2B_DEG_to_RPMI-Unnamed_5
Caption: Supplemental table 2

Genes (116): ACTR3, AIF1, ALOX5AP, ANXA5, ATP1B3, ATP5F1A, ATP6V1A, ATP6V1B2, ATP6V1G1, BIRC3, BLVRA, BTF3, CCDC88A, CCL20, CCL3, CCL4, CCNI, CD36, CD74, CD9, CHI3L1, CIAO2A, CLEC10A, COX7C, COXFA4L3, CTSC, CTSL, CXCL10, CXCL11, CXCL3, CXCL8, CXCL9, CYP51A1, DNAJA1, EEF1B2, EIF1B, EMP1, EPSTI1, FBXL3, GAS7, GBP1, GCH1, GK, GLIPR1, GPNMB, HEXB, HLA-DPA1, HLA-DQA1, HLA-DQB1, HLA-DRA, HLA-DRB5, HMGN1, HNRNPC, IFIH1, IFIT2, IGSF6, IL1B, IL6, IRF8, ITGAX, ITM2B, KYNU, LAMP1, LGALS3, MACROH2A1, MCOLN2, MPEG1, MPP1, MS4A7, NDUFA1, NFKBIZ, NLRP3, PLAUR, PLEK, PPA1, PRKAR1A, PSAP, PSMA2, PTGS2, PTMA, PTP4A1, RAPGEF2, RGL1, RPL12, RPL27A, RPL32, RPL36AL, RPL4, RPL5, RPL9, RPLP1, RPS12, RPS13, RPS15A, RPS18, RPS27A, RPS3A, SAT1, SDHB, SH3BGRL3, SLC25A3, SMS, SSB, STX11, TCF4, TGOLN2, TMEM176B, TNF, TNFAIP8, TNFSF10, TRIM22, TXN, UBE2B, WSB1, YBX1, ZC3H12A
Column: jci-132-147719-s011.xlsx-S2C_TrainingResponses_perSubset-TableS2B_Training-response_TR_genes_comparing_to_RPMI-controls_of_each_trained_subsets_from_joint_conditions_of_in_vitro_study
Caption: Supplemental table 2

Genes (170): ACOD1, ACTB, ACTN4, ADAMDEC1, ALDH2, ALOX5, ANXA2, APOC1, APOE, ARHGAP30, ARID3A, ASAH1, ATP6V0A1, ATP6V1F, B2M, BMF, C3, CAPG, CAPNS1, CCL22, CCL3, CCL4, CCR7, CD74, CD84, CEBPB, CFL1, CHD2, CHI3L1, CHIT1, COXFA4L3, CSF1R, CTSB, CXCL2, CXCL3, CXCL5, CXCL8, CYP1B1, DNASE2B, DUSP1, EEF1A1, EGR1, EMILIN2, EML4, ENG, ENO2, EVL, F5, FCER1G, FCGR2A, FCGRT, FOSB, FOXN3, FPR1, FTL, FUCA1, G0S2, GABARAP, GADD45B, GNAI2, GNS, GREM1, HADHA, HBA1, HBA2, HBB, HES4, HIF1A, HLA-B, HLA-DPA1, HLA-DPB1, HLA-DQA1, HLA-DQA2, HLA-DQB1, HLA-DRA, HLA-DRB1, HLA-DRB5, HLA-E, HMGB1, IDO1, IER2, IER3, IFI30, IFITM3, IL1B, IL6, IRF2BPL, ISG15, JUN, KCNMA1, KCTD12, KLF6, KMT2E, LAMB3, LAPTM5, LGALS9, LIMS1, LMNA, LRRFIP1, LYZ, MAB21L3, MADD, MCEMP1, MICAL1, MMP2, MT-ATP8, MT-CO1, MT-CO3, MT-ND1, MT-ND2, MT-ND4, MT-ND5, MT1E, MT1F, MT1H, NCF2, NDRG1, NFKBIA, NOTCH1, NPC2, OAZ1, PDLIM7, PECAM1, PKM, PLEK, PLIN2, PPDPF, PRPF38B, PSPH, PTGER4, RAB12, RAB31, RAP2A, RAPGEF2, RELA, RHBDD2, RHOG, RPL23, RPLP1, RSAD2, S100A4, S100A8, SERPINA1, SERPINB2, SGK1, SH3BGRL3, SH3KBP1, SHKBP1, SLC16A6, SNRPF, SOD2, SPI1, SPP1, SRGN, SRSF11, STXBP2, TAP1, TBC1D8, TKTL1, TLN1, TNFRSF1B, TNIK, TOMM34, TRIM25, TTYH2, TYROBP, UBE2R2, VSIR, ZBTB7A, ZYX
Column: jci-132-147719-s011.xlsx-S2D_M-PBMC_vs_M-MONO-Unnamed_6
Caption: Supplemental table 2

Genes (831): ABCA1, ABHD17A, ABLIM1, ACOD1, ACRBP, ACSL1, ACSM3, ACTN4, ADA, ADAM19, ADAM28, ADAR, ADGRE5, ADGRG1, ADTRP, AFF3, AHNAK, AHR, AHSA1, AIF1, AKAP19, AKNA, AKR1C3, ALCAM, ALDH2, ALOX5AP, AMD1, ANKRD36C, ANP32B, ANPEP, ANXA1, ANXA2, ANXA2R, ANXA5, AP3M2, APMAP, APOBEC3C, APOBEC3G, APOL6, AQP9, ARAP2, ARHGAP24, ARID1B, ARID5A, ARID5B, ARL6IP5, ARPC1B, ASAH1, ASPH, ATF4, ATF5, ATM, ATP13A3, ATP1B3, ATP2B1, AUTS2, B3GNT7, B4GALT1, BACH1, BAG1, BANK1, BASP1, BATF, BAZ1A, BCAS2, BCL11A, BCL2, BCL2A1, BCLAF1, BEX3, BHLHE40, BICDL1, BID, BIN2, BIRC3, BLNK, BOD1L1, BPTF, BRI3, C12orf57, C1QBP, C1orf21, C3AR1, C5AR1, CACYBP, CALCRL, CALHM6, CALM3, CAPN2, CARD16, CARD19, CASP8, CAVIN2, CCDC50, CCDC59, CCDC88A, CCL2, CCL20, CCL22, CCL3, CCL3L1, CCL4, CCL4L2, CCL5, CCND3, CCNL1, CCR1, CCR4, CCR7, CCRL2, CCT4, CD14, CD2, CD247, CD300A, CD300E, CD37, CD38, CD3D, CD3E, CD3G, CD40, CD6, CD63, CD68, CD69, CD7, CD74, CD79A, CD79B, CD82, CD83, CD86, CD8A, CD9, CD93, CD96, CDC37, CDKN1B, CDKN1C, CDKN2D, CEBPB, CEBPD, CEP78, CFD, CHML, CHPT1, CHST12, CIITA, CLDN5, CLDND1, CLEC1B, CLEC2B, CLEC2D, CLEC7A, CLIC1, CLIC3, CLK1, CLU, CMC1, CMPK2, CMSS1, CMTM5, CNOT6L, COTL1, COXFA4L3, CPVL, CREM, CRIP1, CRYBG1, CSF2RA, CSF2RB, CSF3R, CSKMT, CST3, CST7, CSTA, CSTB, CTSA, CTSB, CTSC, CTSH, CTSL, CTSS, CTSW, CTSZ, CTTN, CXCL1, CXCL10, CXCL16, CXCL2, CXCL3, CXCL8, CXCR3, CXCR5, CXXC5, CYBA, CYBB, CYP1B1, CYRIA, CYSTM1, DAB2, DAPP1, DDAH2, DDX21, DDX3X, DDX5, DEDD2, DENND5A, DGKA, DMXL2, DNAAF1, DNAJA1, DNAJB1, DNAJC3, DNASE1L3, DOK2, DSE, DSTN, DTX3L, DUSP1, DUSP2, DUSP4, DUSP5, DUSP6, DYNLL1, DYNLT1, EBF1, EFHD2, EGR1, EHD1, EIF1B, EIF2AK1, EIF2AK2, EIF3E, EIF4A2, EIF4A3, EML4, ENDOG, EPS8, EPSTI1, EREG, ERN1, ERV3-1, ESAM, ETFA, ETS1, ETS2, F13A1, F3, FABP5, FADS3, FAM107B, FASLG, FCER1G, FCER2, FCGR3A, FCGRT, FCN1, FERMT3, FEZ1, FGFBP2, FGL2, FMNL1, FNBP1, FNDC3B, FNIP2, FOS, FOSB, FOSL2, FPR1, FXYD5, FYB1, FYN, G0S2, GABARAPL1, GADD45B, GAPDH, GBP1, GBP2, GBP4, GBP5, GCH1, GFI1B, GIMAP1, GIMAP4, GIMAP5, GIMAP6, GIMAP7, GK5, GLUL, GMPR, GNB4, GNB5, GNG11, GNG2, GNG5, GNG7, GNLY, GNPTAB, GP9, GPR155, GPR171, GPR183, GPR65, GRAP2, GRN, GSTO1, GSTP1, GTF3C1, GZMA, GZMB, GZMH, GZMM, H1-2, H2AC6, H2AJ, H2AX, H2BC11, H2BC15, H2BC9, H3C10, H4C3, HACD4, HAPLN3, HAVCR2, HCST, HELB, HELZ2, HERC5, HERC6, HERPUD1, HES1, HEXIM1, HIPK1, HLA-DMA, HLA-DMB, HLA-DPA1, HLA-DPB1, HLA-DQA1, HLA-DQB1, HLA-DRA, HLA-DRB1, HMGB2, HMOX1, HNRNPA2B1, HNRNPD, HOPX, HSP90B1, HSPA1A, HSPA1B, HSPE1, HSPH1, ICAM1, ICOS, ID2, ID3, IDI1, IER3, IER5L, IFI16, IFI35, IFI44, IFI44L, IFI6, IFIH1, IFIT1, IFIT2, IFIT3, IFIT5, IFITM1, IFITM2, IFITM3, IFNG, IFNGR2, IFRD1, IGSF6, IKZF1, IKZF3, IL1A, IL1B, IL1R1, IL1RN, IL2RB, IL32, IL3RA, IL4I1, IL6, IL7R, ILK, INHBA, INPP5D, IPCEF1, IRF1, IRF7, IRF8, ISG15, ISG20, ITGA2B, ITGAL, ITGAX, ITGB1, ITGB2, ITK, ITM2A, ITM2C, JAK1, JCHAIN, JMJD1C, JPT1, JUN, JUNB, KCNJ2, KDSR, KIAA0040, KIF2A, KLF2, KLF3, KLF6, KLRB1, KLRC1, KLRD1, KLRF1, KRAS, KTN1, KYNU, LACTB, LAMTOR1, LAP3, LAPTM5, LAT, LAT2, LCN2, LCP2, LDHB, LEF1, LEPROTL1, LGALS1, LGALS3, LGMN, LHFPL2, LILRB2, LILRB4, LIMS1, LITAF, LMNA, LRRC75A, LSM7, LSP1, LST1, LTB, LY6E, LY9, LYAR, LYN, LYSMD2, LYZ, MACF1, MAF, MAFB, MAFF, MALT1, MAP1A, MAP3K20, MAP3K7CL, MAP3K8, MAP4K4, MARCKS, MARCKSL1, MATK, MAX, MBD2, MBP, MED29, MEF2C, METRNL, MGAT4B, MKNK2, MMD, MPEG1, MPP1, MRPL18, MS4A1, MS4A7, MSL3, MT-ND6, MT2A, MTURN, MX1, MX2, MXD1, MXD4, MYADM, MYBL1, MYC, MYL12A, MYL4, MYL9, MYO1F, N4BP1, NAMPT, NCF2, NCK2, NCOA4, NCOR2, NCR3, NCS1, NDFIP1, NDUFS5, NEIL1, NEU1, NFKB1, NFKBIA, NFKBID, NFKBIZ, NIBAN1, NINJ1, NKG7, NKTR, NLRP3, NMI, NOPCHAP1, NPC2, NR3C1, NR4A1, NR4A2, NRGN, NSUN6, NT5C3A, NUB1, OAS1, OAS2, OAS3, OASL, OCIAD2, ODC1, ODF2L, OLR1, ORAI1, ORAI2, OSER1, OSTF1, OTULIN, P2RY6, PAG1, PAPSS2, PARP14, PARP9, PARVB, PAXX, PBX4, PBXIP1, PDCD4, PDE4DIP, PDLIM1, PECAM1, PELI1, PER1, PF4, PGAP1, PGGHG, PGRMC1, PHACTR1, PHF11, PHLDA1, PIK3AP1, PIK3IP1, PIK3R1, PIKFYVE, PILRA, PIM1, PITPNC1, PKM, PLAAT4, PLAC8, PLAUR, PLD4, PLEK, PLEKHG1, PLEKHO1, PLSCR1, PMAIP1, PNPT1, POU2F2, PPA1, PPBP, PPIB, PPIF, PPM1K, PPP1R10, PPP1R14B, PPP1R15A, PPP1R15B, PPP1R2, PRDM2, PRDX1, PRF1, PRKAR2B, PRMT2, PRR5L, PSAP, PSMB8, PSMB9, PTCRA, PTGS1, PTGS2, PTPN1, PTPN18, PTPN22, PTX3, PYHIN1, RAB30, RAB32, RAB8B, RALA, RALGAPA1, RAMP1, RASSF1, RBM25, RCAN3, RCSD1, RECQL5, REL, RGCC, RGS1, RGS10, RGS18, RGS2, RHOB, RHOH, RIGI, RILPL2, RIN2, RIPK2, RIPOR2, RNF13, RNF144B, RNF19A, RNF19B, RNF213, RORA, RPL36A, RSAD2, RSRC2, RSU1, RTCB, RTN4, RUBCNL, RUFY1, S100A10, S100A11, S100A12, S100A4, S100A6, S100A8, S100A9, S1PR1, S1PR5, SAMD3, SAMD9, SAMD9L, SAMSN1, SBDS, SBNO2, SC5D, SDCBP, SEC61B, SEC61G, SELL, SEMA6B, SERPINA1, SERPINB1, SERPINB2, SERPINB9, SERPINF1, SERTAD1, SESN3, SH2D1B, SH2D2A, SH3BGRL2, SHFL, SIPA1L1, SLA, SLA2, SLAMF7, SLC11A1, SLC15A4, SLC25A37, SLC2A3, SLC2A6, SLC31A2, SLC35E3, SLC39A8, SLC3A2, SLC40A1, SLC41A2, SLC43A2, SLC7A11, SLC7A5, SLFN13, SLFN5, SMCHD1, SMIM5, SMOX, SMPDL3A, SNCA, SNX2, SNX9, SOCS1, SOCS3, SOD2, SOX4, SP100, SP110, SP140, SPARC, SPI1, SPNS1, SPOCK2, SPON2, SPTBN1, SQSTM1, ST6GAL1, STAB1, STAT1, STAT4, STOM, STX11, STXBP2, SWAP70, SYNE1, SYNE2, SYNGR2, SYTL3, TAF4B, TAGAP, TAMALIN, TBC1D10C, TCF4, TCF7, TCP1, TENT5C, TFPI, TGFB1, TGFBR3, THBS1, TIMP1, TLE5, TLN1, TLR4, TMC8, TMEM123, TMEM140, TMEM40, TMEM91, TNF, TNFAIP2, TNFAIP3, TNFAIP6, TNFAIP8, TNFRSF13C, TNFRSF18, TNFRSF1B, TNFRSF4, TNFRSF9, TNFSF10, TNFSF13B, TNIP1, TNIP3, TOB1, TPI1, TPM1, TPM4, TPST2, TRAF1, TRAF3IP3, TRAT1, TREML1, TRIM22, TSC22D1, TSC22D3, TSHZ2, TSPAN13, TSPAN33, TSPYL2, TTC39C, TUBA1A, TUBA1B, TUBA1C, TUBA4A, TUBB1, TUBB2A, TUBB4B, TUT4, TXN, TXNIP, TXNRD1, TYMP, TYROBP, UBE2F, UBE2L6, UBE2S, UBL4A, UGCG, USP18, UTRN, VASP, VCAN, VCL, VEGFA, VMO1, VMP1, WARS1, WBP2, WTAP, XAF1, XCL2, YBX3, YIPF5, YPEL5, YWHAH, YWHAQ, ZAP70, ZBTB1, ZC3HAV1, ZEB2, ZFP36, ZFP36L1, ZFP36L2, ZNF267, ZNF331
Column: jci-132-147719-s011.xlsx-S2F_Cluster_markers_in_vivo-Unnamed_6
Caption: Supplemental table 2

Genes (132): AAAS, ABCG1, ACO1, ACOD1, ALG1L2, ANKRD16, ANXA2R, APOL1, APOL6, ARAP2, ARL6, ARMC9, BACH2, BRCA2, CARD9, CASP10, CASP7, CCL8, CD244, CD55, CDR2, CENPH, CENPN, CFAP251, CGAS, CNDP2, COG4, CPLANE1, CRTAM, CTSC, CTSV, CXCL10, CXCL11, CXCL2, CXCL8, CXCL9, DAPP1, DMGDH, DNAAF1, DNAAF10, EIPR1, ENDOG, ETV7, FAM13A, FAM20A, FLT3LG, FOXD4L1, FPR2, GBP1, GBP7, GPHN, GPR174, GTF2H2, GTF2IRD2B, GUCY1B1, HACD1, HTRA4, IFI27, IFIT1, IFIT2, IFITM1, IFITM3, IFTAP, IL1B, INTS5, KATNIP, KNDC1, KREMEN1, LAMB1, LBH, LCTL, LIMK2, LIN52, LMOD3, LPCAT4, MAD2L1, MBOAT2, MCPH1, MED18, MRC1, MSR1, MT-ND3, NAP1L5, NEXN, NFE2, NT5C3A, ORMDL3, P2RY14, PEX7, PGAP1, PHKB, PLAAT2, POLG2, PPP1R17, PTGER3, PTGS2, QPRT, RAB11FIP4, RALGPS1, RB1CC1, RMND1, RMP64, RPL36A, RRAS2, RSAD2, RWDD3, SERPING1, SKA2, SLC25A17, SLC39A11, SLX1A, SPATS2, STOM, STPG2, SUCNR1, SUMF1, SYP, SYTL4, TASP1, TMEM126B, TMEM139, TMEM51, TMTC3, TNF, TNFSF10, TOR3A, TRIP6, VMO1, ZNF251, ZNF880, ZSCAN16, ZWILCH
Column: jci-132-147719-s011.xlsx-S2G_trainingResponses_in_vivo-Unnamed_5
Caption: Supplemental table 2

Genes (111): ADA, ARPC1B, ATP2B1, ATP6V1B2, B4GALT1, BCL2A1, BID, CALM1, CCL3, CCL4, CD52, CD55, CD83, CFL1, COXFA4L3, CST3, CXCL3, CXCL8, CXCR4, DNAAF1, EHD1, EIF1B, FAU, FCER1G, FOLR3, FTH1, GPR84, GRAMD1A, HECA, HLA-C, HLA-DRB5, HS3ST3B1, HSPB1, HSPD1, IER3, IL1A, IL1B, IL1RN, IRF1, KCNJ2, LAIR1, LAPTM5, LGALS2, LILRB1, MT-ATP6, MT-CO1, MT-CO2, MT-CO3, MT-ND1, MT-ND4, MT-ND5, NFKBIA, NFKBIZ, NINJ1, NME2, OAZ1, PFN1, PHACTR1, PRDX1, RIN2, RNASEK, RNF144B, RNF168, RPL12, RPL17, RPL21, RPL22, RPL23A, RPL26, RPL27, RPL27A, RPL28, RPL30, RPL32, RPL34, RPL35A, RPL36A, RPL39, RPL41, RPL9, RPLP1, RPLP2, RPS11, RPS12, RPS13, RPS14, RPS15, RPS15A, RPS17, RPS19, RPS20, RPS23, RPS24, RPS26, RPS27A, RPS29, SAMSN1, SERPINB9, SLC7A11, SOCS1, SOCS3, STAT1, TIMP1, TNFAIP6, TNFAIP8, TNIP3, TYMP, UBA52, VASP, VIM, WTAP
Column: jci-132-147719-s011.xlsx-S2H_primingEffects_in_vovo-Unnamed_5
Caption: Supplemental table 2

Paper: PMC8970681
